Gene lists read by software from the paper's tables and supplementary files (Rummagene). Names were converted to human gene symbols, whatever the organism studied; row order is not kept.

Genes (8): CASZ1, CDK8, MKLN1, OTUD4, SLC7A11, STRADB, TET2, TSLIG3A
Column: 204_2024_3700_MOESM1_ESM.docx-1-Gene

Paper: PMC10965569
